Paper: PMC4009792
Gene lists read by software from the paper's tables and supplementary files (Rummagene). Names were converted to human gene symbols, whatever the organism studied; row order is not kept.

Column: biology-02-01338.nxml--Animal_gene
Caption: damage sensors and the DNA repair factors are well conserved between animals and plants (**Table 1**)  Factors involved in DNA damage response in animals and plantsMRE11RAD51NBS1RPA70aRAD9RAD1HUS1RAD17ATMATRATRIPNot foundBRCA1MEI1?H2AXSOG1WEE1CDC25-like?See reference [84,85,121]
Genes (20): RAD51 H2AX RAD1 MRE11 RPA1 HUS1 CHEK2 MDC1 RAD17 WEE1 CHEK1 BAX RAD9A BRCA1 TCEAL1 BBC3 ATR ATRIP PMAIP1 ATM

Column: biology-02-01338.nxml--Arabidopsis
Genes (12): HUS1 ATM RAD51 H2AX WEE1 RAD9A ATRIP BRCA1 MRE11 RAD17 RAD1 ATR
